Paper: PMC6733961
Source: Rummagene, which extracts columns of genes from supplementary tables. Genes are given as human symbols even where the study used another organism, and not in the table's order.

Column: fmicb-10-02032.nxml--Host_protein
Caption: and CVB3, while adaptor MAVS is degraded in PV, EV71, HRV, CVB3, and HAV (**Table 1**)  The host proteins associated with apoptosis are cleaved by picornaviral proteasesRIG-IMDA5MAVS (also known as IPS-1, VISA and Cardiff)TRIFRIPK1NEMOSam68DAxxPinX1SFPQ
Genes (7): RIGI, TICAM1, SFPQ, KHDRBS1, IKBKG, RIPK1, IFIH1
